Gene lists read by software from the paper's tables and supplementary files (Rummagene). Names were converted to human gene symbols, whatever the organism studied; row order is not kept.

Genes (20): PAX7 EMP1 H2BC12 PTX3 FBN1 HSPA8 DPYSL5 HSPA1B PCK2 OSGIN1 CLU TGFBI NRCAM MMP1 TFRC NUP62 CEND1 CPT1A TRIB3 MYOF
Column: NIHMS2019506-supplement-1.pdf-0-G0S2

Genes (47): PTPN1 SRPRB EPHA2 PEX5 PTPN11 SRPRA OGFR PTPRS MRC2 EPS15L1 BCAP31 DDR2 IGF2R THRAP3 GOSR1 TMEM97 SCARB1 PGRMC2 LRP1 PGRMC1 TOMM34 PTPRF AIP KDELR1 M6PR FCGRT CRLF1 STRAP CXADR TOMM40 GRB2 TOMM70 NRBP1 ADRM1 ADGRG2 RACK1 TOMM7 TFRC IL1RAP ATP6AP2 PDGFRB LRPAP1 TOMM20 SIGMAR1 TRIP6 SIRPA REEP5
Column: NIHMS2019506-supplement-3.xlsx-Receptor_only-Alternate_ID

Paper: PMC11416865
